Gene lists read by software from the paper's tables and supplementary files (Rummagene). Names were converted to human gene symbols, whatever the organism studied; row order is not kept.

Genes (1604): SATB1 C1RL CCL2 LIPM NOG GRAMD2A PLXDC1 LYPD6B MN1 RNF44 DST TNFRSF14 MAFB GATD1 TRIM21 MSRB1 ANKRD29 CREM SOX12 ARL4C ADCY6 NLGN2 GPD2 S1PR5 MFAP5 SHFL CADM4 USP18 LRRC75B C3orf18 DNAJB9 F5 CXCL11 LCP1 FZD1 TLCD3A PHEX POU3F1 C2CD2 HEXD CATSPER1 HMGB2 VEGFC TINCR EPB41L4A PCDHB13 APOL4 GLT8D2 DBNDD2 DESI1 OPALIN C2 NUAK2 SPRR2D ERICH3 CYP1A1 DCST2 TRIM6 MKRN3 CD38 TAP2 TENT5C SCARF2 SMIM10L2B MYL9 DNAJC6 SMO PRRT1 FGFR3 KCNT2 CD40 TLR4 DOCK10 GNG11 RBFOX3 HNF4G UAP1L1 ATP7B B4GAT1 THAP10 PITPNM2 SULF1 PLEKHA6 NABP1 FOXA1 SPP1 AMIGO2 LYLDT1 CYP2J2 UBALD1 SERPINE1 POMP LZTS1 ZMAT3 IL18BP CNKSR3 BTN3A1 CPNE5 NINJ1 UBA6 DNAJA1 HORMAD1 AIM2 HLA-DMA B4GALNT4 SERPINB2 SSUH2 NUDCD1 ALPL FOXQ1 HDX IL32 COL12A1 CCDC9B TAPBP CREB5 CYP27A1 CTSB FAM171A1 SAXO5 TRIM69 DIPK1A FAM43A DHX58 CDR2L BNIPL VWA3B SLC28A3 UNC13D ITPKB MIS12 BTG2 RPS10 KMO KRTAP4-12 APOL3 CNTNAP1 STS B3GNT3 TP73 NAA80 SLC4A3 IL7R TYRO3 AZGP1 AANAT JAG2 HSH2D H3C4 CCNL1 PARD3 UGDH ATF3 SULT2B1 FAM167B AGR2 COL27A1 NOS2 DNPEP ISG20 HMGN5 ATP8B3 CTSC RAB17 PRODH PGLYRP4 ARHGAP25 NTN1 TRIB3 ID1 ZNRF3 TPST1 CDR2 GPNMB SERPINB9 DNM1 TRIM40 IDH2 LDLRAD4 TERT BAK1 RIPK2 PDP1 CYLD GBP6 NEURL3 CHAC1 PSMB8 DNAJC1 HPX KCNIP3 ZNF667 TDRD6 NLRP1 PRNP ZNF441 ZBTB1 CYP2S1 PLAAT4 ARHGAP22 CEACAM6 CALB2 CPXM1 BLTP3A ETHE1 FLG FAM117B GJB6 FOXD4L1 UBE2L6 GSDMB CALM3 RASGRP1 SYT8 KIF13A RBP1 STARD8 HEG1 BTN2A2 CBX7 SYT12 SEMA3D CIITA AKR1C2 SOX4 MRFAP1L2 CEACAM5 SIK1 IL24 KIAA0513 GREB1L IQANK1 GPRC5D ID3 DTX4 EEF1A2 CITED4 NOTCH1 PLA2G4A PHKG2 RBCK1 PLCB1 COXFA4L3 FERRY3 C11orf96 CAND2 HILPDA GPR85 CD109 STING1 TIMP1 PPFIA4 CELSR2 ZNF395 SEMA5B B4GALNT1 SLC27A1 IFIT5 ETV1 ME3 GSDMA MITD1 ZNF284 GRK3 JAK2 LNX1 CLDN8 PHF11 GLIPR2 CFHR3 KRT75 DENND1A ITGB8 SOCS2 EDDM13 AVIL KPLCE P2RY2 PYHIN1 APLN DUSP4 FBXO2 MISP IRF9 RALB RPS3A WFDC3 A2ML1 DDX51 IRF7 BCL6 FRMD3 EPHB2 CTSS DOCK4 GANC IFT38 FAM171B DDX60 ADAMTS15 OVOL2 NPAS1 GBP1 AKIP1 RAB27A NUTM2G CLDN24 IL1R2 CD200 BMERB1 DDX60L FBXO44 RALGDS NCF2 DNAJB2 IRS1 SLC25A45 NACC2 KLK10 CFL2 SOCS1 FOLR3 CEACAM1 STAT3 DEXI NKPD1 MST1 ZNF165 AMT CDKN2A NSG1 HIC1 C20orf96 IL12A ACVR1C IL6R RPS28 LAP3 ACOD1 WNT4 CRYM PLA2G10 BACH2 PIF1 CYP27C1 SDC3 UBB IFNL1 FREM2 CLCN4 MYLK NAV3 SERTAD4 PCLO ZMYND15 CD74 CPE PADI3 PITPNM3 ABCC3 STEAP4 MAB21L4 NEIL1 GJA1 SLC25A27 KLKB1 SPRR2A RORB CDC6 PKD1L1 LGMN CARD6 MLKL STX19 EXOC3L1 MPO RUNX2 IL7 CR1L CCDC80 RBMS2 ARL4A KCNJ14 SOX6 CRISPLD2 CYGB NUB1 TBKBP1 GPT2 ADAT3 VCAN ACOT13 SLC45A1 SP140L LGALS9B IFI27 SEPTIN4 SPINK1 KLK13 JAG1 MUC19 CALML3 SRGN TEAD2 LAT2 TAP1 BATF3 SNX16 AHNAK2 BEST3 SLC29A4 NCF4 SNN DEPP1 TMEM62 AZIN2 ZFP57 SHISA5 PABIR3 IMPA2 RTKN HSF4 DRC4 NRP1 ATF7IP FOXA2 CBX4 PMEPA1 IRX2 PCDH7 MEA1 SS18L1 ETV7 DYRK4 TGFB2 FBXL5 BRCA2 BCHE TNFRSF18 SLFN11 DPYS CHKA ACP3 ASNS INPP5E IFIH1 CARD16 XIRP1 SCNN1D THAP6 RHOBTB2 MLLT3 GCA LIMK2 CSF3 TESK2 CHADL SOAT1 CDK5R1 SYT14 POMT1 APLP1 TRIML2 MEI1 PGAP4 CARD11 TAPBPL OSBP2 PITX1 PSMB9 XAF1 MAF MTHFD1 ASCL2 HDAC9 MUC13 MTMR11 CCR3 OPTN OAS1 GABRP SLC25A28 ZDHHC7 BTN3A3 FLRT2 CLEC2B IRAG1 HSD11B1 GPR153 WDR91 FXYD5 VNN2 FHL1 SLC49A4 FAM168B ALDH3B1 PTPRS PNMA1 MBOAT1 ASS1 ZNF438 TENM2 LGALS9 FLNC TSPAN1 NAT1 GATA6 SH3PXD2B EPB41L1 HLA-DPA1 AHDC1 FAXDC2 MX1 WARS1 SPINK4 SLC39A8 ARMC12 ZNF48 RBM38 L1CAM STC2 PATL2 NCOA7 TMEM171 CLU CAPN3 XG NEK7 MACIR PPM1L VPS9D1 ABCC6 DPP4 PSME2 MARCKSL1 PPARGC1B PLGRKT LYNX1 GZMB AKR1B10 MAP3K8 DAPL1 TINF2 ALOX12B HMCN2 SLC35F3 THBS2 BBX MR1 HYAL4 NRARP RHBDL1 GPRC5C GNAO1 STARD4 RAB5IF CFH SPTLC3 IGSF3 MAMLD1 GBP7 SLC12A8 NANOS3 ACAT2 SNX6 GAB1 ABTB3 IFI35 TLR3 IL17RD CADPS2 TLE1 ANKRD13B ZFP36L1 TMEM217 BCL7A ARID3A SBSN CYSRT1 CRYAB GALNT13 SLC22A17 SLC22A23 SLC38A4 CCDC134 SV2C ZNF71 PLB1 GUK1 GRIP1 STXBP1 ST3GAL6 VILL SPON2 WDR86 GPR15LG KANK1 LOXL2 CFHR1 BCAT1 ERI1 TLR2 ITGA1 NKX2-8 EGR2 C20orf141 TSEN54 LDHAL6B TNS3 GBP5 CA9 ADAMTS1 STEAP3 WFDC5 MUC4 ERP27 IL15RA GMFG SP100 SHF TACC2 CCDC200 TEAD4 ULBP3 TNFRSF21 BTNL9 SCG5 HES7 EPHA4 TRIM22 RAPGEFL1 PMP22 BCL2A1 MTSS2 TM4SF19 SLFN5 ALDH1B1 CHRD HLA-DQB1 ZNF138 LOC122539214 ABCC2 SULT1E1 SCN1A C1S HSD17B3 RILP APBA1 SVIL RASSF6 LARGE1 CCDC68 THBD CD14 HLA-DRB1 ARL14 SPRR2G IGFBP2 MROH6 INKA2 GRAMD1B ELOVL4 SCD5 ALPK1 KLHL4 BTC PDGFA CNTNAP2 CFI GIMAP2 SLFN12 TPM1 PORCN KIFC2 C19orf38 CALCOCO2 IFI6 MAP3K21 LRRN4 PPP1R14C LRMDA MRGPRX3 NDUFA9 SCN4B FAM111A TMEM255A DNAH9 ADAM28 SDF2L1 SLC11A1 APOBEC3A SNX30 C8orf58 SP140 MDGA1 BMP6 FRMPD2 MAP3K13 UPK2 LY96 TENT4A STARD13 FAM177B NT5DC3 CDC45 SLC15A3 IL9R MEF2C ERBB3 LHFPL2 FLT3LG SERPINB1 HLA-A FGD2 CD86 STAT5A HLA-DOA PFKFB4 EGR3 PLA2G4C CYP27B1 LRAT CACNA1A KRT80 DCAF4 GAS2L1 SAMD9L NREP MMP7 A2M GSTM2 PSMA4 PSMA3 GCH1 IRX6 MTHFR SIM2 ASB13 RASSF9 AQP3 CA12 CCDC8 CEP57L1 PTHLH TSPAN15 TMEM229B DENND2B REEP2 MMAA ZBP1 SHC4 HLA-DMB KPRP KCTD14 SCNN1G PJVK LFNG AIFM3 SNAPC4 LCE1C PROCR CARHSP1 STX17 PRDM1 ARHGAP24 MRPL38 NR1D1 RAMP1 ZNF114 PRSS23 TNF ABCA12 TTLL11 RAB19 IFITM3 RRAD KIF21B NRG4 CPT1C SNX18 KLHDC8B HTR1D MPP3 DRAM1 EGR1 SLC29A3 CEP250 GPER1 OVCH2 MAN1A1 TRIM65 RHCG ZNF267 TRIM38 IFI44L WNT10A ZNF222 SCN7A TRIB2 CBR3 GSTK1 ZBTB18 OSGIN2 OSR2 STAT2 PARP9 MUC1 LAMB2 TGM2 ACSS2 SLC2A1 LYSMD3 CCRL2 INSR TUBA1A CMTM4 RBM46 PTPN7 WDR17 H3C13 C4B CASP8 PLGLB1 KITLG TENT5B LSM12 CETP MX2 OR2B11 SPRY2 SLC44A4 ITPKC SERPINB3 ACE2 DDIT3 ZNF692 SLC9A7 MTURN LYPD5 KLHL13 IL22RA1 SCN1B CPNE8 IFIT2 SDK2 IFITM1 EMP1 PLD1 ASIC1 ZNF584 ELOVL7 CYBRD1 HLA-B VAV3 APOBEC3B GRIK1 MAP2K6 EDIL3 VSIG10L PTAFR GRAMD1C RNF114 TMCC2 ULK1 RASGRP3 IRX4 HSD11B2 TRIM56 TUBE1 ZPLD1 ZC3HAV1L MATN2 DDO GTPBP1 SMARCD3 ACKR3 CSPG4 BFSP1 PPT2 KRT34 SECTM1 IRF2 ADAM19 DACT1 PHETA1 MMP13 APOL2 OR2A7 PML STX11 KDM2B SLIT3 JAK3 SNAI2 DDTL CYP39A1 COL5A3 MYO3B CD5L AUTS2 ERAP2 P3H3 CTSV RFX5 WNT5B TLE3 EIF4E3 PLSCR1 RHBDF2 SFMBT2 CTSO TRANK1 EPSTI1 ZNF804A MRGPRX4 TBX3 TPK1 ALDH2 ICAM5 E2F7 PARP8 CAPN12 PDPN POLA2 ANXA10 PSG1 APOBEC3F SEMA3G PARP14 CAPN14 TFRC CTSH ADAM12 SLC25A22 ICAM1 TFAP2E PROX1 FAM171A2 SLC25A47 PEDS1 CPEB3 ADORA2B ITK TMPRSS2 RDH10 BTN3A2 C1R SNX10 ATP1B2 EFNA5 HERC5 NFIL3 MOV10 TDRD7 MOK CD36 ANKRD36C PAK3 CDHR1 PMAIP1 ZEB1 TSC22D1 TNNI2 STMN3 B3GNT7 CAMKK1 PELI3 ICA1L PREX1 DRD2 P3H2 FJX1 TP53AIP1 ZFP36L2 CALCRL PSG6 VSNL1 UBR1 CIRSR PIANP GLUL SLCO3A1 TIGD5 NME2 SLC18A2 LGALS7 FABP5 NDRG4 THBS1 RNF215 MMP11 ACSL5 PIGR STIL TLL1 CD47 LRRC56 PIK3R3 UNC5B GBP2 CASP4 DSCAM ATP12A RIPOR3 PARP10 HELB MICB PKN1 BMP2 HSF2BP IL31RA ARRDC4 FAM78B ZNF608 GPX2 BST2 PDCD1LG2 C3orf38 LCE1B CDIP1 UPK3B LRIG1 CA13 PDGFC CENPU HCAR2 MMP2 PRRT2 NBN LAPTM5 INKA1 LGALS3BP UAP1 KRT15 B3GALNT1 ESR1 FOXC1 GLS2 HOMER2 CPA4 CATSPERB DYNLT1 RP2 PCGF5 KRT39 BCAM OASL IL37 RNF213 PFKFB3 KREMEN2 MUC16 KANK4 PCDH18 ISG15 C3 TGIF2 RSPH1 DNAH5 PRICKLE1 TCF7L1 ADM2 SCN9A RGS17 ANKRD22 ZNF467 IVL PAQR7 VSTM2L ANK1 SAPCD2 SESN2 VPS13C KRTAP2-3 SCARF1 MMP25 TRIM55 GGT6 DTX3L ALDH3A1 CBS SYCP2 NPPA KCNB2 EMP3 RLBP1 CCDC136 CTH NFIX BRD3OS TFPI UNC119B TRAFD1 GDAP1 TXK TNS4 GPR37 ABTB2 FZD7 TLCD2 CYP26B1 CIPC ARHGAP39 RGCC LY6G5C HPSE ANK2 B2M PRMT8 FITM2 ACP7 PLA2G4E SERPING1 KCNC4 SSBP2 CXCL14 NEURL1B TCF7 SPEF1 PODXL GDA GRIK5 TMT1A TNFSF10 INPP1 GPR68 RAD51AP1 RAB40B LYRM9 SLC47A2 GXYLT2 LRRC61 KRT4 SGPP2 ZNRF2 PLXDC2 TDRKH LDB1 SERPINF1 ZDHHC19 GRM4 SLAMF8 TBXAS1 HSD3B7 ADCY4 FCRLA RALGPS2 GFOD1 PLXNB1 FBXO6 HSD17B2 RNF19B RASSF4 C2orf66 TMEM140 PTCH1 GJC1 S1PR4 KLHL30 TNNT2 RBP5 BLNK IDO1 FYB1 PROM2 KIF18A ARHGEF19 BACH1 EDNRA RIGI BICD1 GBP4 TRIM26 IQSEC1 ZNF311 ARID5B SAMD9 ZNF273 CASP7 C10orf67 PTER APOL1 CCBE1 PARD6G FNDC3A FOLR1 MT1X CX3CL1 GFUS ATRN RSAD2 TWNK BOLA3 REPS2 CAVIN2 GLRX CYB5A CRNN SHROOM2 PSMA5 LGI3 KCNJ2 KIF12 ZSWIM3 TAOK3 TBC1D8 PDGFRA RTP4 SEMA3B TFAP4 IFIT1 KIF24 HS3ST2 FCRL2 CD274 GJA3 OAS3 EFNA3 COL6A1 MYPN F2R CCL22 SACK1F ST3GAL1 SHB JMY MTHFD2 NOCT FDCSP CLEC11A ACTG2 HLA-C CCL20 NMU SPMIP8 SUGCT TNFAIP2 FNBP1L RFX3 HLA-DOB SPARC CAPNS2 IL18R1 NLRP3 FCGR2A SAA4 GLDC S100A9 FER1L6 TYMP HLA-DQB2 GNAL RASD2 ZNF503 IRX5 DIXDC1 ENO3 PABPC4L KRT18 PARP3 CCDC85C IFI16 MYRFL TMEM106A AKR1C1 CLEC12B HERC6 KIAA1549L FAT2 IL12RB1 RHEBL1 BEGAIN CMPK2 MOB3B TMEM255B CTSL MID1 CASP1 LAMP3 IL10RA CXCL9 KCNAB2 GBP3 INSYN2A PANK1 NOTCH3 IRF1 HLA-DQA2 PRR5 SMIM5 CROCC CTSD KDM7A ERAP1 CCN2 RORA LPIN3 SUSD1 PKHD1 TBC1D4 MARVELD3 TNFRSF1B COQ8B IFITM10 UCN2 DNER NCOA2 DECR1 FOXO1 GJB2 HLA-DPB1 CIMAP1B ANKRD16 NT5E AGAP1 RHOV ACHE SPC25 TET3 KANK2 SEMA6D ENTPD3 VANGL2 ADAR CKB LIPT1 RAB26 SCML1 SQOR PWWP3B CERK KLK11 NUAK1 CSF1 ZC3HAV1 RAD51AP2 SLC12A7 APOC1 COL5A2 UBA7 LRRN2 PTGER2 SERPINH1 HARBI1 KRT13 OLFML2A PRKCH SP110 CEP15 ARHGEF4 SAA2 SDC1 ACAP3 MMP15 MYOM3 NNMT IRS2 PLBD1 BLM OTUD1 IGFBP3 CXCL10 RALA GOLM1 FICD NT5DC2 GPRC5A NT5C2 PHF13 HLA-E IFFO2 COL8A1 CCDC125 EIF2AK2 BEND3 NLRC5 KDR STAT1 CAMP MEX3B TPST2 PCK2 DPYD SEMA6B ATP2B4 RNF175 PTGS2 ADRB2 FGFR2 FANK1 HSPB1 DACT2 TEX29 IL20 DDR1 IL3RA TMEM25 CCDC74A JUNB HLA-DRA ETV5 PLEKHG3 GPM6A SAA1 CCDC71L MEX3A CXCL17 NMI PSMB10 ACKR4 HLA-DQA1 TEX30 ZBTB8A PAMR1 RBBP8NL CALB1 PSME1 COL7A1 HELZ2 STON2 PDZK1IP1 ENC1 MCTP1 GASK1B FCRL1 BBC3 SGCA ITGB7 HSPA1A LMO2 SCYL3 HRNR ACTN2 UBD IL15 SETD6 KSR1 GAL3ST4 DISP3 ZNF248 ESM1 EFNB3 IGSF9 SH2D2A ADAMTSL4 BICD2 CSGALNACT1 RHOB LOC124900467 SLC25A29 MEGF9 IGFBP6 KARS1 APOBEC3G MCAM HLA-DRB5 GPSM3 LAMA2 RPA4 ZCCHC2 MLPH NT5C3A SLC1A3 NR2F2 ZNF672 GSTO1 KCTD11 GPR132 VAMP5 UBQLN4 DPF3 UACA TSPAN18 ONECUT3 MDK CPM LRP4 C4orf54 SULT1A1 CFB ANGPT4 HCAR3 BATF2 AKAP1 APOLD1 PARP12 SDSL TRIM25 ZNFX1 MAPK8IP3 PRCD SFTPD RASSF7 KRT23 TSPAN7 ADGRL4 IFITM2 SLC6A11 SAMHD1 COL4A1 HAPLN3 RND1 FRAT2 FOXD4 ZBTB7C TNIK FLRT3 PEX5L IGFN1 OPN3 TEC DFFB CD7 ENG CD33 OVGP1 OTX1 PSCA ASB2 GSDMD MAT2B BPGM TCAIM FOXN1 RAET1L EPB41L4B TRIM17 SBNO2 C4A HERPUD1 SMIM14 ART3 ADPRH ZFYVE28 TNFSF13B TAFA2 MTCL2 GSAP PLSCR4 ST3GAL5 LPAR6 APOL6 TIPE1 PALMD DGKG SLC6A9 ZNF354B FANCE ATXN1 IL6 TRIM15 TP53INP1 WDR25 CYP4V2 TLDC2 PPA1 XRN1 SLAMF9 CTSF IL1A IFIT3 SYTL3 OSBPL7 FZD2 KLHL24 PALLD CASP10 HEPH SLITRK6 PIK3C2B IFI44 BHLHE41 MCUB GIPR MGAT5B EGFL6 FAAP24 ZFP36 EID3 SMOC1 GCKR PLCXD2 TREM2 AKAP7 CCDC88B HLA-F SMTNL1 ACP2 PTN TMEM125 SPEG CEL ATAD3C MEFV ALDH1A1 CHST2 OAS2 ATF7IP2 TMTC1 ABI3BP LIPH WDFY4 TPRN LRP2BP
Column: mbo002173240st1.xls-Sheet0-ID

Genes (1603): STX19 NEK7 LY6G5C RALA HRNR FLNC RBM46 PROM2 HLA-DMB TNFRSF21 C2orf66 ARHGAP25 ADM2 PLA2G4E SCML1 ZNF804A ATP8B3 EID3 ABCC6 OSR2 H2BC14 ACTN2 CAPN14 CARD16 IFIH1 RHBDL1 LY96 GSTO1 WDR24 FAM168B TXNIP IFITM3 XG UPK3B IFITM10 PLGRKT TMEM255A TNFRSF1B NT5DC3 TNS3 CYP27A1 TMEM171 THBS2 ZC3HAV1 IRX2 SDSL INPP1 SERPINH1 RALGDS ZNF672 GNAL FOLR1 SPEF1 ATRN HILPDA GJB2 NLRP3 HLA-DPA1 PEX5L ALDH3A1 HDAC9 PKHD1 APOC1 OVOL2 PPARGC1B TNFRSF18 GRM4 FLRT2 LSM12 TACC2 IL37 ARHGEF4 ERI1 ZBTB18 AZGP1 SLIT3 TSC22D1 CADM4 ICA1L STC2 GLS2 ACOT13 PAQR7 AKAP7 IL24 RSPH1 BFSP1 FERRY3 PRRT2 FCRL2 STMN3 B3GNT3 THBD CHKA PFKFB3 ACOD1 FOXD4 TUBA1A PCGF5 SPC25 CD36 PPA1 TEAD4 CAVIN2 BTN3A1 SLFN11 LGALS9B ACSL5 RAMP1 TLDC2 STEAP3 BTNL9 CALCRL TLR3 GIMAP2 HTR1D STIL KIAA0513 ITK TSPAN15 SERPINE1 C3 ADCY4 IMPA2 KIAA1549L C20orf141 MEX3B NOTCH1 TRIB3 P3H3 CYLD MUC16 MUC4 SAMD9L SBSN CD33 KPLCE DDIT3 CDR2L TMEM217 SLC27A1 RALGPS2 IVL UNC5B HMCN2 MAN1A1 FAM171A1 PARP10 KLHL13 TNFRSF14 ZDHHC7 CD86 DENND1A UCN2 OPTN CDIP1 MMP2 TRIM40 BNIPL WARS1 ZFYVE28 PABPC4L MRGPRX3 IL10RA IFI35 UBD OAS3 TMC7 UBA6 HLA-DRB1 ARL4A EPHB2 HS3ST2 HSD17B3 PLA2G10 BEND3 RFX5 DYNLT1 DRC4 L1CAM LFNG PDGFA EEF1A2 AKR1B10 FOLR3 HLA-DQA1 HNF4G CEP57L1 TEAD2 PARD6G S1PR4 SPP1 BCL6 CASP8 FZD7 PLA2G4C FJX1 UBB UACA IQSEC1 IDH2 TP53INP1 H3C13 TMTC1 GPR132 ATF7IP HPSE LYRM9 SMIM14 ERICH3 PRNP EGR3 PLSCR4 SLC11A1 TLE3 DUSP4 VNN2 BACH1 AKIP1 PCDH7 ISG20 B2M RIGI ADAMTS15 PSMA5 RBP1 CCDC74A PITX1 JUNB RAB26 PKD1L1 TSPAN7 APOL3 RAPGEFL1 IRF2 PSMB8 RASSF4 PML TIGD5 SOX12 RNF19B PLBD1 SLC38A4 CTSB SUSD1 NKPD1 TET3 ACTG2 FAM78B ARL4C PGAP4 PSMA4 ZPLD1 FITM2 BEGAIN HSD3B7 SUGCT OPALIN AHDC1 GLUL GRAMD1B ZNF48 MTSS2 SPON2 EPSTI1 KLKB1 CPEB3 TCF7 HLA-DQB1 PSMB9 EDIL3 APOL6 RORA MUC13 GBP6 RTP4 ZNF273 CHRD GIPR KRT80 NINJ1 RAET1L ISG15 VPS9D1 CARD6 PAMR1 GPR37 NFIL3 MLKL LIPM TRIM55 TENT4A GRIK5 MFAP5 IL7 STX17 RBCK1 SEMA5B BTN2A2 KLK10 FCRL1 HLA-B PORCN ENO3 OSGIN2 RPS3A ZNF222 CRYM PIK3C2B E2F7 BTN3A3 GPNMB CCL22 RHCG LYLDT1 TCAIM SV2C ANK1 ADRB2 MST1 GRIK1 IRF9 GLRX BAK1 PHF13 CDC45 DSCAM ZBTB1 ITPKC PSME1 PARP14 OVGP1 LIPH ZSWIM3 ANKRD13B TAP2 CDKN2A DIXDC1 EFNA3 FICD KRTAP4-12 CCDC125 ADCY6 MPP3 MYPN IFIT5 CLEC2B GRAMD2A APLN TYMP ULBP3 KCNIP3 TPRN STARD8 LGALS9 MTURN HARBI1 ID3 FOXA2 XAF1 FNBP1L HOMER2 ENC1 AKAP1 NEIL1 SLCO3A1 LNX1 CYP1A1 SAA2 PANK1 SDC1 COQ8B PITPNM3 MEF2C SCARF1 ID1 RHBDF2 BTN3A2 BCAT1 F2R PLXNB1 CRYAB RNF44 CDC6 FZD1 EIF2B4 RHEBL1 NFIX CAPNS2 CHAC1 WDR91 SCARF2 IQANK1 TMEM125 RPA4 FOXA1 HLA-C IL7R KIF13A PLXDC1 RHOV RASSF6 GTPBP1 CEACAM5 GRK3 ARHGAP24 P3H2 BATF3 PIGR MRGPRX4 SP100 PRSS23 SYCP2 IFI44 KPRP RASD2 PTN KRT18 SMTNL1 TLCD2 GAL3ST4 DEXI EGR1 PDGFRA AIFM3 OTUD1 JMY RBMS2 SMO DNAJC1 OSBP2 PRICKLE4 SPINK4 GSAP KARS1 ADGRL4 SLC1A3 PRR5 SLC18A2 C8orf58 NTN1 CIPC TMEM106A PHKG2 LRMDA GANC ASCL2 PTER LCE1C DRD2 MUC19 GSDMB HERPUD1 TENT5C SERPING1 NCOA2 NLRC5 CXCL11 VSTM2L NRARP CIRSR SLC35F3 KITLG CYP2S1 IFIT3 ARMC12 NABP1 SYT8 WDR86 GAB1 MMP11 MX2 LAT2 DNAH5 B3GNT7 SYT12 MUC1 S100A9 CPNE8 SPMIP8 PMEPA1 CROCC JAK2 PCK2 POU3F1 CCDC8 AIM2 RAB5IF PMP22 IRF7 TSPAN1 MACIR ACSS2 LYSMD3 CALB2 MARVELD3 ATP12A NMI TGIF2 UBR1 MMP28 ADAMTS1 MITD1 CAMP ITGB7 NMU AHNAK2 MAPK8IP3 GRAMD1C DTX3L ERAP2 FGFR2 FAAP24 CCDC85C NPAS1 ZNF467 BICD2 VEGFC RASGRP1 HMGN5 PADI3 FLT3LG DHX58 PDCD1LG2 GXYLT2 CA12 LAPTM5 SP140L HAPLN3 MMP13 CFHR1 STX11 ZNF438 SOX4 TFAP2E GMFG C3orf38 PKN1 CTSD NLRP1 TDRKH TLE1 ERBB3 FAM177B HELB MPO DNAJB2 MKRN3 FLRT3 KIF21B PLEKHA6 COL27A1 PPT2 SGCA ULK1 PTCH1 SLC9A7 NUAK2 RILP HSF4 KCNT2 OASL KIFC2 CYP39A1 FAM111A CTSL SCN1A TAP1 PREX1 KCNC4 EPB41L1 SHF CASP10 IFIT1 RPS28 RDH10 FOXQ1 CCN2 TESK2 TEC ALOX12B KLHL4 CNKSR3 LDHAL6B SP110 OXR1 GRIP1 APBA1 ANGPT4 DDX60L DISP3 POMP RNF215 CARHSP1 ARL14 BLNK SLC39A8 TAFA2 SOX6 C2CD2 CYBRD1 SDK2 MMP25 CCDC136 PARP9 CSPG4 TRIB2 COL7A1 KCTD14 RORB NCF4 TRIM6 CLEC11A LRRC61 PTGER2 DOCK10 INKA2 GGT6 CALB1 SPARC TMCC2 ZEB1 NREP SP140 PRICKLE1 COL5A2 KLHL30 ANKRD16 RASSF9 CIITA SLFN12 GCH1 PLD1 ALPK1 LGALS3BP GJA1 FGD2 CXCL14 CPXM1 ARID5B SBNO2 ATP7B ART3 FOXD4L1 GLT8D2 ZFP36 ASB2 SIM2 ACP7 MLLT3 DESI1 STARD4 APOL1 CREM STXBP1 KCNJ14 TLR2 HLA-DOA PAK6 IFT38 CETP SOCS2 PALMD BLTP3A PLEKHM3 MAFB KDM7A CCDC71L KLHL24 SEMA3D TEX29 GBP3 SYTL3 PSMB10 NOG CLCN4 LRRC75B WFDC5 HPX ZMAT3 JAG2 CSF3 TMEM255B DCST2 SCYL3 PSG6 ATP2B4 BRCA2 IL1R2 TPK1 IFITM1 JAK3 KRT13 TRIML2 IL15RA ZFP57 ABCC3 PELI3 GPSM3 KRT23 TERT DPP4 GPR85 GATD1 HCAR3 HLA-DPB1 SATB1 KRT75 HSD11B2 ELOVL4 VSIG10L FZD2 CD38 HLA-E ITGB8 PRCD HLA-DOB RLBP1 ZBP1 HLA-A SLC22A17 NT5C2 ABCC2 RALB SNX10 WNT5B JAG1 MSRB1 IFIT2 ADAT3 IL1A TGFB2 CEACAM6 SLFN5 C10orf67 NUAK1 VAMP5 SMARCD3 KRT15 IGFN1 LRAT FREM2 LPAR6 ACP3 GPX2 CDR2 ZMYND15 LZTS1 C11orf96 SH3PXD2B HES7 SGPP2 BTC WFDC3 EGR2 KLHDC8B RNF175 TFAP4 KANK2 HLA-F ZNF395 PLXDC2 IGSF9 ADAM28 FDCSP C2 CYGB SLC47A2 IRX5 PDP1 SESN2 GNG11 PLCXD2 TLR4 CFB ETV5 CA13 BACH2 LRP4 GUK1 CAPN12 CYSRT1 CFL2 CASP7 FER1L6 SOCS1 SFTPD TAPBPL B4GALNT1 ZNF441 KDR CNTNAP1 MOB3B ACE2 CPM NPPA UPK2 SNN KRT34 MT1X ST3GAL1 IGFBP6 S1PR5 CD200 NUDCD1 GLG1 UGDH EPB41L4A ZBTB8A ASS1 BHLHE41 AQP3 ADAM19 PRRT1 GALNT13 TMEM140 SERTAD4 ATXN1 PALLD PMAIP1 SEMA3G MMP15 CYP27B1 ABI3BP MTMR11 GBP1 IFI6 MRPL38 TNNT2 DAPL1 TPST1 CARD11 IRAG1 PATL2 MICB NBN ADAR PAK3 CCL20 NKX2-8 IL20 BMP6 KRT4 ASB13 LARGE1 IL12A THAP10 SLC29A4 POMT1 GPR68 INSR KREMEN2 SPRY2 KIF18A NCOA7 MR1 IFI16 CCDC80 RIPK2 HLA-DQA2 CKB SNX6 PABIR3 RAD51AP1 IRS2 SSUH2 ARHGEF19 GPM6A MID1 CX3CL1 CADPS2 ACAP3 HEPH HDX RFX3 VILL PLB1 TNFAIP2 MAT2B RTKN RAB27A HEXD SLC2A1 SERPINB2 DBNDD2 MAP3K13 ANKRD22 SEMA3B GPRC5D MAB21L4 DDX60 KLK13 CD109 HLA-DRB5 MYOM3 ZNF267 DENND2B TXK GPRC5A SPEG THAP6 TBXAS1 PARP8 GABRP RSAD2 CCDC9B NCF2 WNT4 DNAJB9 APLP1 SLC44A4 ONECUT3 PTP4A2 ICAM1 APOBEC3G STARD13 SDC3 LOXL2 ESR1 NSG1 CRNN ABTB2 CD40 SNAPC4 TNF FCRLA DNPEP PRDM1 ZNF248 SERPINF1 SVIL TMEM229B H3C4 STS PYHIN1 HSD17B2 FRMPD2 NOS2 ARID3A GNAO1 CITED4 OPN3 ADORA2B TAPBP IL12RB1 TRIM56 NR2F2 ACKR4 MYLK INSYN2A PSME2 GLDC AGR2 PSMB3 MDGA1 TRIM69 NUB1 TMEM25 ZBTB7C ZFP36L1 SPRR2G TP53AIP1 GATA6 MAP3K8 TNFSF10 GLIPR2 ACHE CBR3 CTSO ZNFX1 USP18 SOD2 ZNF71 PPP1R14C PHEX DNER ME3 CPNE5 DPYD DTX4 CCBE1 TLCD3A XRN1 GFUS RHOBTB2 CCDC200 SACK1F CSGALNACT1 TBC1D8 LAMA2 C19orf38 PRKCH MIS12 PITPNM2 EGFL6 ST3GAL5 SLITRK6 BRD3OS IL18BP SHC4 CASP4 RGCC SMOC1 C1R STEAP4 IL6 SAA4 SERPINB3 CEP250 PHETA1 KCNJ2 ATAD3C CLDN24 TRIM15 ZNF284 IFI44L TGM2 PLAAT4 PROX1 RBM38 LRP2BP PWWP3B ZNF138 TRIM26 SLC22A23 OLFML2A ANKRD36C CTSH HERC5 STON2 SETD6 CCL2 DACT2 BST2 KCNAB2 BTG2 MAMLD1 TRIM22 CDHR1 PARP12 OAS1 FAXDC2 TP73 IL15 ENG TSPAN18 IFNL1 LMO2 ZNF692 SMIM5 GAS2L1 KMO BLM ALDH3B1 GPRC5C FBXO6 FRAT2 PTHLH GSTK1 STAT2 MYO3B EPB41L4B REPS2 SLC6A9 SSBP2 DST UNC119B HELZ2 PODXL GBP7 IFFO2 SCD5 UBQLN4 TRANK1 IFI27 PHF11 HMGB2 SCN9A IRF1 SAPCD2 HNRNPU IGSF3 TNIK ARRDC4 RASSF7 RBP5 CALCOCO2 IL17RD VAV3 RHOB FBXO2 FRMD3 SCN7A ALDH1B1 DIPK1A TDRD7 REEP2 MCAM IL22RA1 PSMA3 THBS1 DFFB SAA1 CNTNAP2 PLCB1 TPST2 ALPL GFOD1 UAP1L1 TLL1 STAT1 AMT TIPE1 LGI3 RBBP8NL PTGS2 MBD3 ZDHHC19 ESM1 CA9 ENTPD3 NAT1 SLC12A7 EFNA5 CTSF CCDC88B CCR3 PCDHB13 HCAR2 ASNS AGAP1 SLC6A11 FANCE LYPD5 OSBPL7 LAMP3 DGKG ATP1B2 ZNF584 MN1 PIF1 ZNF114 ASIC1 IL6R ZC3HAV1L COL5A3 TPM1 APOL4 CFHR3 SOAT1 SLC12A8 GSDMD ZNF83 ZNF608 PCLO PPM1L ACP2 UAP1 LRRC56 TENT5B CFI DRAM1 CTSV OR2B11 TCF7L1 HLA-DRA TMPRSS2 DNAJA1 CYP26B1 DPF3 ZNF354B PCDH18 SHFL SFMBT2 SNX30 RBFOX3 ADAMTSL4 NLGN2 CENPU VWA3B FANK1 ZNRF3 STING1 CRISPLD2 DYRK4 CEACAM1 FHL1 MARCKSL1 CIMAP1B A2M ABTB3 TRIM17 B3GALNT1 SS18L1 PLA2G4A PSCA MTHFD2 CTH VCAN HERC6 FCGR2A IL9R SPRR2D IL3RA ERAP1 SLC25A47 CATSPERB SECTM1 UBALD1 KIF12 CLEC12B C20orf96 GOLM1 FAM117B GPER1 BEST3 SPTLC3 LAP3 PIANP AANAT COL12A1 PROCR BCHE COL4A1 NAV3 ABCA12 DPYS AUTS2 MEGF9 TUBE1 CMPK2 TRIM65 PPFIA4 PSG1 SCNN1G FYB1 CEP15 TBKBP1 MOK EIF4E3 MEI1 COL6A1 B4GALNT4 ICAM5 SCNN1D ARHGAP22 DNAH9 CTSS GASK1B GJB6 HFE MEFV INPP5E GDAP1 SLC28A3 MCUB BOLA3 TIMP1 MBOAT1 FBXL5 DECR1 CHADL NRG4 HSPB1 DDX51 VPS13C SAXO5 CBX4 PFKFB4 TTLL11 RAB19 TENM2 COXFA4L3 CREB5 BATF2 APOBEC3A TFPI SNX16 CPA4 HLA-DQB2 FAM167B NNMT FLG SHROOM2 SLAMF8 SDF2L1 CD7 PLEKHG3 A2ML1 PLSCR1 AMIGO2 NDRG4 FAM171A2 BCAM RP2 MCTP1 SEMA6B CLU ACVR1C EXOC3L1 MAP2K6 SLC49A4 EIF2AK2 LIMK2 ZCCHC2 CAPN3 BMP2 ANK2 GPR15LG PDGFC SEMA6D TINCR CHST2 KRT39 EDNRA ZNF165 NT5E CELSR2 ETHE1 IRX4 FBXO44 CYP2J2 TRAFD1 HSF2BP CYP4V2 CEL APOBEC3B EMP3 OAS2 IGFBP2 CYB5A GDA SQOR IRX6 GCKR CMTM4 DNAJC6 PDZK1IP1 BCAN SEPTIN4 IDO1 ATF3 IL18R1 TSEN54 APOLD1 UBA7 ETV1 FNDC3A WDR17 CCRL2 MTCL2 SNX18 MAF CCL5 MLPH NOTCH3 WNT10A P2RY2 GSDMA OVCH2 ITPKB ARHGAP39 FABP5 NANOS3 FAM43A LRIG1 RNF213 CLDN8 GBP5 INKA1 KSR1 GREB1L SCN1B SULT1A1 MX1 MYL9 SPINK1 KIF24 TAOK3 KCNB2 PJVK CPE SHISA5 RND1 TDRD6 ETV7 SNAI2 CPT1C LCP1 KANK1 NR1D1 SAMD9 KDM2B GSTM2 NOCT POLA2 SLAMF9 DDR1 CCDC134 SLC25A28 MISP KCTD11 NEURL3 GZMB STAT3 BBX CALML3 CXCL9 SULT1E1 BBC3 C1RL MGAT5B ANKRD29 TEX30 RNF115 PRMT8 UBE2L6 NRP1 LGMN GPT2 WDR25 MROH6 ATF7IP2 TM4SF19 BCL7A HIC1 ALDH1A1 SLC25A45 IRS1 MATN2 DACT1 ANXA10 CCNL1 SPRR2A WDFY4 EPHA4 SHB ADPRH MTHFR CSF1 TBC1D4 IL31RA CXCL17 TRIM38 CD47 LYPD6B CYP27C1 ELOVL7 RRAD ZNRF2 GBP4 TRIM25 SLC25A29 HSD11B1 GPD2 PTPRS ZNF667 ZNF311 FAT2 UNC13D SERPINB1 GPR153 TMEM62 TYRO3 KANK4 RIPOR3 C3orf18 MMP7 DDO ALDH2 XIRP1 CAND2 SYT14 TREM2 RASSF5 STAT5A CCDC68 LRRN2 FOXC1 CACNA1A RAD51AP2 TFRC VANGL2 AVIL MDK PARD3 PNMA1 ZFP36L2 TNS4 SLC25A27 CD14 NME1-NME2 HSH2D CTSC SLC4A3 BICD1 ZNF503 FGFR3 TNNI2 SLC45A1 PGLYRP4 HEG1 MYRFL SLC25A22 DEPP1 FXYD5 PEDS1 APOL2 SCG5 CATSPER1 CFH TBX3 ERP27 PTAFR SULT2B1 SLC15A3 PDPN SULF1 HYAL4 MOV10 FOXN1 LHFPL2 SERPINB9 SCN4B CR1L CASP1 C1S RASGRP3 NT5C3A ACAT2 SH2D2A DOCK4 APOBEC3F BPGM GCA CDK5R1 NDUFA9 TRIM21 NEURL1B FOXO1 GBP2 RAB40B GJA3 ADAM12 MEX3A HLA-DMA DNM1 ACKR3 COL8A1 SLC6A14 IFITM2 RAB17 DCAF4 MEA1 LRRN4 IL32 FAM171B F5 CD74 LIPT1 KLK11 LYNX1 LDB1 RPS10 PARP3 CERK CD5L SRGN BCL2A1 RGS17 GJC1 ITGA1 MMAA RNF114 LPIN3 SAMHD1 ST3GAL6 IGFBP3 NACC2 OTX1 PIK3R3 CAMKK1 BMERB1 CXCL10 TINF2 TNFSF13B PTPN7 TMT1A HORMAD1 SLC29A3 EFNB3 CD274 RUNX2 LAMB2 VSNL1 CBX7 DDTL MARS2 EMP1 NT5DC2 LDLRAD4 LCE1B MTHFD1
Column: mbo002173240st1.xls-Sheet0-Symbol

Paper: PMC5362030
